Paper: PMC1888716
Gene lists read by software from the paper's tables and supplementary files (Rummagene). Names were converted to human gene symbols, whatever the organism studied; row order is not kept.

Column: 428_2006_Article_348.nxml--Gene_Symbol
Caption: reverse transcription reaction followed by TaqMan® PCR for 50 gene targets. The ΔΔCT method [2**3**]  Correlation between TaqMan® and microarray dataGenes differentially expressed in FVPTC vs classic PTCCD14CD74aCTSCCTSHCTSSDPP6ETHE1HLA-AHLA-DMAHLA-DPB1HLA-DQB1aHLA-DRANONAMEOSTF1TDO2Genes differentially expressed in benign vs malignantBAXCAMK1CD44CXADRFGFR2GALEICAM1LYNMAPK4MMP14MT1FMT1KaMT1XaRAB23S100A11SDC2SDC3TFF3aTGFB1TIMP1TIMP4TOP2ATSHR
Genes (124): ABR, ACOT7, AIF1L, ANK2, AOX1, AP2A1, ARHGDIB, ASPH, ATP7B, AVEN, BASP1, BATF3, BAX, BAZ1A, BID, CAMK1, CAVIN2, CD44, CLCNKB, CLIP3, CLN5, CLUL1, COG3, CPAP, CRABP1, CRYAB, CSGALNACT1, CTSS, CXADR, CXCL16, DCXR, DNAJB4, DOK1, ENTREP1, ERO1B, FABP4, FAM13A, FCGBP, FGFR2, FXYD5, GALE, GALNT9, GATM, GHR, GLUL, GOPC, GPM6A, ICAM1, KCNIP4, KCNJ13, KCNK9, LGALS3, LIMK2, LMAN1, LMOD1, LRP1B, LRP2, LYN, LYVE1, MAPK4, MAT2A, MATN2, MFGE8, MMP14, MPPED2, MT1A, MT1B, MT1F, MT1G, MT1X, MT4, MVP, NEK11, NRCAM, NUAK2, PBX4, PIAS4, PITPNB, PKHD1L1, PLA2R1, PLCL1, PLD3, PML, POLI, PRKACB, PTPRE, RAB23, RASSF6, RIOX2, S100A11, SDC2, SDC3, SFXN3, SGCD, SHANK2, SIAE, SLC26A7, SLC5A8, SMOC2, SP110, STBD1, STK26, STX12, TAGLN2, TAX1BP3, TBC1D2, TBX22, TFF3, TGFB1, THEMIS2, TIMP1, TIMP4, TMC6, TMEM50B, TMSB4Y, TNC, TOP2A, TSHR, TXNL1, WEE1, WWOX, YWHAH, ZFP36L2, ZMYM6

Column: 428_2006_Article_348.nxml--Gene
Genes (36): BAX, CAMK1, CD14, CD44, CD74, CTSC, CTSH, CTSS, CXADR, DPP6, ETHE1, FGFR2, GALE, HLA-A, HLA-DMA, HLA-DPB1, HLA-DQB1, HLA-DRA, ICAM1, LYN, MAPK4, MMP14, MT1F, MT1X, OSTF1, RAB23, S100A11, SDC2, SDC3, TDO2, TFF3, TGFB1, TIMP1, TIMP4, TOP2A, TSHR
